Paper: PMC6548646
Gene lists read by software from the paper's tables and supplementary files (Rummagene). Names were converted to human gene symbols, whatever the organism studied; row order is not kept.

Column: v1.xml-Table_2-Riester_et_al
Genes (5): F11R, DEDD, PFDN2, PPOX, USP21

Column: v1.xml-Table_2-From_TCGA
Genes (7): ARHGAP30, KLHDC9, F11R, PFDN2, USF1, NECTIN4, TSTD1

Column: v1.xml-Table_2-In_this_study
Genes (11): ARHGAP30, USF1, F11R, PFDN2, DEDD, USP21, UFC1, NECTIN4, PPOX, KLHDC9, TSTD1
